Paper: PMC11263679 (part 3 of 3)
Gene lists read by software from the paper's tables and supplementary files (Rummagene). Names were converted to human gene symbols, whatever the organism studied; row order is not kept.

Column: 41598_2024_66946_MOESM1_ESM.pdf-134-SET
Genes (47): DUSP8, PGA5, CD47, SKIC8, ELOVL4, IQGAP2, RIC3, SUCLG2, EZR, ARMC1, TRA2B, NDUFB2, DAPP1, EEF1B2, CCSER2, DERL1, PRPF8, LNX2, NET1, GSPT2, DIMT1, MPHOSPH9, LILRA1, FARS2, GPR88, LRRC31, FOXO1, CD8B, PIEZO1, RAPGEF6, ZNF140, TOMM70, NLRC3, ZNF84, NUP54, RASSF7, TLE5, ABO, AMOT, LRPPRC, C1QBP, MZT2A, MTMR10, PRKRA, NDUFAF2, ZNF512, LIN37

Column: 41598_2024_66946_MOESM1_ESM.pdf-135-BTN2A1
Genes (50): GPR155, CEMIP2, RMI1, DNAJC13, CDC42EP4, SLC9D1, ATP6V1C1, MAN2A2, BPTF, RASSF5, NT5C2, NKIRAS1, OR9G4, PAPOLG, FAM91A1, PRKAR2A, FBXO38, BCORL1, NFKBIE, RASA2, GLIPR1, N4BP1, TNNT1, TXNIP, SLC71A1, LAMP1, CHIC2, RB1, WASHC2C, RBM18, MSR1, SNAP23, ARPC1A, GTPBP2, ARRDC4, C5, BCAS2, SDCCAG8, ITLN2, RRAGC, ORMDL2, COTL1, S100Z, SNX20, NDN, WDFY1, ACP2, USP32, FHIP1B, ABR

Column: 41598_2024_66946_MOESM1_ESM.pdf-136-RCVRN
Genes (50): ASAP2, ARAP1, WDR45B, STK35, ARHGAP9, ZNF106, SNX30, SCARB2, MYO10, GLB1, NIBAN2, OTOS, GSN, OR52K2, ESRRA, MGAT1, DEGS1, PCIF1, PDLIM5, PKM, ERF, NR2C2, PXN, PSMB8, XKR8, LCN8, COQ10A, CCDC137, STARD8, ZBTB47, ANKHD1-EIF4EBP3, SMPDL3A, SLC2A6, AP3S2, CASZ1, MUTYH, TIPARP, GALC, ERGIC1, PPP2R3A, CCR2, KPNB1, C5AR2, PHC3, RGS19, MOB3A, BCKDK, H4C14, SCARF1, CLDN9

Column: 41598_2024_66946_MOESM1_ESM.pdf-137-CYTH2
Genes (50): SLC27A1, CINP, IFRD1, CSNK1A1, TKT, PRCP, MCTP1, PPP1R11, SLC25A20, INHBB, CFB, PLP2, MAP3K3, PSMB3, GPR162, DIP2B, ATOX1, CDH23, KIF5B, ELL, VPS39, GLRX, NR1H2, DPH3, SCN9A, BLOC1S1, CSF2RA, RSPH9, RBMS2, ECM1, SLC45A3, CBLN3, ZBTB35, PNPLA1, GDAP2, RIPK2, ATPAF2, CCDC88B, GAB3, MS4A4A, STRADA, SLC27A3, DPYD, SECTM1, TOLLIP, KYNU, ANOS1, RIPK1, ZFHX3, SLC16A6

Column: 41598_2024_66946_MOESM1_ESM.pdf-138-UAP1L1
Genes (50): HERPUD2, SETD7, CLEC4G, RIN3, CEBPA, RUBCN, NIT1, FBXO39, OR51A2, TPP1, CHI3L1, ARPC1B, CYBA, MAEA, USF1, SLC4A1AP, ABHD3, NECTIN2, TUBA1A, SRPK1, ITGB2, GAS6, ZNF654, HLA-G, NECAB1, STAM2, TAGAP, NKX2-5, LYSMD2, KLHL8, OAF, NUP58, GBE1, CCNYL1, RAB5C, CSAD, PSAP, ARFIP1, SLC67A1, CNN2, CBR1, RASSF4, RRAS, EGR1, RAB11FIP1, NOTCH1, RCN3, RIPOR2, FIG4, IL13

Column: 41598_2024_66946_MOESM1_ESM.pdf-139-ABHD2
Genes (50): DHX34, CYB5R4, VCX3B, LAMP3, NEXN, TMUB2, ATP6V0B, CNEP1R1, RRP12, SLC35F5, SERTAD1, MTHFS, GDPD3, CPNE8, CALCOCO2, RRM2B, LAMP2, CD40, ANKRD50, GSTO1, PADI2, SLC8A1, SIL1, FOSL2, MAPK3, TPM4, FCGRT, NAGA, ZNF341, NCSTN, QSOX1, CAPN15, STXBP2, LILRB1, SLC9A1, ABHD16A, HSDL2, CCDC149, SLC37A3, ACOT8, VWA5A, TMEM184B, SMCHD1, VPS18, CIRSR, BID, ARRB2, PIK3CD, STOML1, TTYH3

Column: 41598_2024_66946_MOESM1_ESM.pdf-140-HSD17B11
Genes (46): WLS, SSH2, BAZ2B, ZCCHC2, XRN1, MME, DHRS4L2, NUAK2, ACER3, CDK14, PPCDC, ZNF385A, EPG5, BTNL8, CXCL8, TFE3, ZDHHC12, ADAP1, MICAL1, PRDM5, MYCBP, H4C15, SAMD4B, LRFN1, MTMR3, SUMF1, GPSM3, RNF217, SEL1L, SNX18, SRBD1, ENTPD1, PANK2, ELF4, PRKCD, H4C5, EIF4G3, OSTF1, CUX1, ASAP2, RAP1A, VAV1, HYCC2, MSL3, NFAM1, MKNK1

Column: 41598_2024_66946_MOESM1_ESM.pdf-141-MFAP3
Genes (48): LYRM1, CEP162, MS4A7, MARCO, PCDHB8, CTSZ, TRIM6, RAB7A, BRWD3, KMT2C, NIN, EXTL3, MTHFD2, ICAM1, GPR42, AFF1, ARID4B, DNAJB12, TBC1D23, YIPF1, RIPK3, KCNE5, KIAA0513, GORASP1, ITGB5, IRAK4, ADORA2B, LSP1, PTTG1IP, PATL1, ACP3, SBF2, PHF20L1, SNX13, NXNL1, FAM193B, CD58, UGGT1, FAM53C, TRIM27, TESK2, IRF9, AVIL, EHBP1L1, GAS2L1, ELF2, KLF6, CARD9

Column: 41598_2024_66946_MOESM1_ESM.pdf-142-RDH5
Genes (48): EDEM2, TRIM38, KCTD17, ZNF230, SLC24A4, GMIP, ACOX1, ZNF319, NHSL2, SLCO2A1, FBXL2, LRP3, NBEAL2, HELB, ANKS1A, ADAR, NSF, OS9, LCP1, AVL9, PPP4R1, HLA-F, PRICKLE1, RRBP1, WFDC1, ZNF366, PROK1, RGS14, CD53, TLR7, ARHGEF10L, CANT1, JPT1, PAQR6, ACER3, OSBPL11, UBQLNL, IDH1, MAP3K5, NME8, SERPINB8, TOR1AIP2, RGL2, BATF, S100A6, FAM8A1, SOWAHC, ZNF292

Column: 41598_2024_66946_MOESM1_ESM.pdf-143-IFIT5
Genes (50): SIRT7, DISC1, RNF213, MTX1, CD44, ROS1, HIVEP1, CALHM6, SCLT1, CIDEB, LILRA6, TMEM91, GSDMD, CSGALNACT2, TMEM154, IFI16, NAGK, PLAC8, NDUFAF3, PRR13, GBP3, CEACAM4, TMLHE, DNTTIP1, CIMAP1B, SLC35D3, NFKBIZ, DHX8, LST1, SLA, NAPRT, NTSR1, CLEC4A, SKAP2, ERO1A, SUOX, CMIP, ZFAND3, LONRF3, NUP214, CASP9, EVI2A, RASSF3, ANTXR2, MBOAT2, GNG8, WWC3, TNS3, RHBDF2, HLA-B

Column: 41598_2024_66946_MOESM1_ESM.pdf-144-CARS2
Genes (50): FTH1, CHMP2A, OGFRL1, PITPNA, DCUN1D3, FKBP5, FYB1, ELMOD2, MYOM1, PCNX1, IMPA2, GNG5, LYZ, GPR108, SLC49A4, TOR1B, LRP10, POR, MR1, TM9SF1, ABHD5, ASAP1, TBKBP1, APBB1IP, SCPEP1, RHOG, TFEB, SLC7A7, KCND1, FLII, GLCE, CREBBP, TIPE2, SLC25A34, ATG7, ADAM17, TRIM24, AGPAT2, MPP7, RAF1, TRIM9, MOB1A, TICAM2, WSB1, GAB2, CD86, SERPINB1, ZBTB16, WAS, VMP1

Column: 41598_2024_66946_MOESM1_ESM.pdf-145-HS1BP3
Genes (50): RAB34, AKAP10, PGAP6, KCTD21, NLRP6, RCBTB2, MOSPD2, BAGE5, VAMP3, EXT1, UGCG, ANXA2, PAK1, CKLF, TMEM164, HLA-E, SLC12A9, CASP8, SRGN, FGR, NQO2, H2AC6, PDK3, TK2, CBX8, MS4A14, EFHD2, COQ8B, HERC3, PRDM1, CETP, NDEL1, ADCY4, SELP, TDRD7, TBXAS1, DDIT3, MCL1, LONRF1, ST8SIA4, ZMAT5, HEBP1, SLC19A1, ARAP3, C3AR1, TCF7L2, APH1B, CST3, CCNJL, TNFAIP3

Column: 41598_2024_66946_MOESM1_ESM.pdf-146-B3GNT8
Genes (48): ARHGEF11, CD63, HINT3, HIP1, EPAS1, IGFBP7, SOCS4, OAS3, QTGAL, MBD6, ANKRD33, PAPSS2, TBC1D14, LPGAT1, SLC15A4, JMJD1C, MOB1A, LTA4H, DLG4, CKAP4, RASGRP4, TUFT1, LCP2, SF3B1, STYXL1, EPS15L1, UNC93B1, KLF4, DHRS7B, SHISA5, LY6E, GIT2, KIAA0232, ATG16L2, NLRP3, THOC5, OGFR, C1GALT1C1, NFE2L2, RXRA, ALDH2, BAGE3, HIPK3, GUCY1B1, MS4A6A, MARK2, PICALM, MAP1LC3B2

Column: 41598_2024_66946_MOESM1_ESM.pdf-147-NTN3
Genes (50): EXOSC4, ZNF350, DNAJC25-GNG10, NECAB1, PLB1, LGALS9, PLEK, ARID4A, IRF2, CSNK1D, CFP, ITPK1, TCIRG1, TMEM33, PLIN3, B9D2, SLC15A3, IL10RB, TNFRSF1B, DUSP6, OSBPL2, PIP4P2, RAB43, GPER1, TNFSF14, KLHL15, OPLAH, SH2B2, SAMSN1, CMTM6, STAT1, QPCT, TMCC3, ETV6, MIDN, METRNL, DHRS13, P2RX7, XKR3, NFE2, BIN3, H2AC8, OSGIN2, VCAN, SP110, CRK, PLAGL1, NABP1, AGFG1, STAT2

Column: 41598_2024_66946_MOESM1_ESM.pdf-148-DDX6
Genes (50): CXCL16, TMC4, GPBAR1, PXK, FAS, QKI, MXD3, CCDC17, BAMBI, IGF1R, ITGA5, SESTD1, GPR27, PIK3AP1, APOL2, HDAC4, IFIH1, ASGR1, C1QA, PTPRC, LRP1, MYD88, CCNA1, SLC16A5, ODAD3, IFNGR2, GAA, AKIRIN2, CLDN23, SNX27, CBS, XAF1, LMO2, CTBP2, SLC11A1, CTBS, CASP4, PDLIM7, CD55, LRPAP1, KLHL21, GLDN, FKBP15, HTATIP2, EVA1B, PSMB9, CHSY1, SMAP2, DHRSX, SLITRK4

Column: 41598_2024_66946_MOESM1_ESM.pdf-149-DDX58
Genes (50): MICB, RBCK1, ALOX5AP, HAL, SHKBP1, RBMS1, ASPHD2, ATP6V1B2, FLOT2, ELMO2, SPTLC2, SLC45A4, RIT1, MICU1, ADAM8, AQP12A, KATNIP, SETX, MLKL, ADGRE1, ACOT9, MAP4K4, LPAR2, TFPI, HEMK1, CPVL, NDST1, SOS2, DHRS12, CD33, RENBP, CNOT3, GGA3, GNAI3, RIN2, CERT1, CTNNA1, MAP1A, NLRP12, RTN3, PPP1R15A, TMEM51, ATP6V0D1, PREX1, KRT23, KCTD14, DTX2, LOXL3, PRRG4, RILPL2

Column: 41598_2024_66946_MOESM1_ESM.pdf-150-CYBB
Genes (50): ATF5, STAT3, ACSL4, KIAA0319L, RHOT1, NUMB, CDC42EP3, GM2A, SSH1, TRAFD1, ATF6, VASP, SIRPD, MAK, CYTH4, AIG1, PLPPR2, TOM1, RNASEL, LBR, FAM20A, ABCD1, CDS2, MTARC1, PHF21A, TRIB1, IFNGR1, HIF1A, TMEM144, NETO2, GRB2, NACC2, FRMD3, FCGR2C, JAK2, DTNBP1, MX2, ZNF397, SULT1B1, STARD10, SIGLEC7, DDAH2, ZBP1, MYADM, POLB, ORAI2, ACTN1, GCA, SELPLG, MAP3K11

Column: 41598_2024_66946_MOESM1_ESM.pdf-151-GLIPR2
Genes (50): KIAA0040, ACTA2, TBC1D24, RAB31, PTGS2, NBN, HSD3B7, PARP10, PYCARD, TMEM127, GUCY1A1, CYTH4, AOAH, CD300LB, SLC68A1, SLC22A4, SLC46A2, TSPO, TM6SF1, PRAM1, IFNAR1, H4C4, ECHDC3, FCN1, CD300LF, ADAP2, HAUS4, IGFLR1, SLC25A44, TBC1D2, AKAP13, CPQ, TAP2, RAB32, PRUNE2, ZYX, MVP, LPAR2, OAS1, NFAT5, GNA15, CFLAR, PARP14, CTSL, GRAMD1A, HELZ2, DENND5A, MPZL1, ZNFX1, LILRB3

Column: 41598_2024_66946_MOESM1_ESM.pdf-152-SLCO3A1
Genes (50): KLHDC8B, DTX3L, GADD45G, H2BC12, SIGLEC9, ZNF429, SELL, PHTF1, GNB4, LILRB2, SLC2A3, PTPRJ, SAT1, HERC5, SUSD6, PPP1R3B, PELI1, ARHGAP27, CTSA, EMILIN2, TMEM120A, PACSIN2, IRAK2, DYNLT1, IGF2R, TRANK1, SPATA13, MOV10, TSEN34, RAB3D, CHST15, FAR2, GBA1, BAZ1A, MON1B, LITAF, C5AR1, DENND1A, CPEB4, CMPK2, ZFP36, TDRD9, CASP1, TLR1, MAFB, PTPRE, IRAG1, CATSPER1, RNF130, GNS

Column: 41598_2024_66946_MOESM1_ESM.pdf-153-CTSS
Genes (50): IGF2BP3, NFKB2, ITGAX, IL36G, ITPRIPL2, GLT1D1, PLEKHO2, NRBF2, MTF1, PPP1R3D, SH3GLB1, SLC9A8, ITGAM, GYG1, TAPBP, PTAFR, PSG3, RNF13, MYO1F, PELI2, PISD, CTRL, ERLIN1, PGD, PYGL, GHRL, GBP2, AIF1, CLEC7A, NAIP, FADS1, IFITM2, IL17RA, RRAGD, RSPH3, BMX, IL15, EPHB1, NINJ1, DGAT2, AIM2, HECW2, LTB4R, CD300C, TSHZ3, CCRL2, JAML, IFITM1, SEMA4A, SNX10

Column: 41598_2024_66946_MOESM1_ESM.pdf-154-CAPNS2
Genes (48): ST3GAL6, CYP4F3, ZC3H12A, GRN, PARP9, SAMD4A, FLVCR2, RELB, OASL, IDO1, IL4R, ITPRIP, ZNF200, LGALS3BP, SHTN1, LAT2, PFKFB3, CLEC1A, MAP3K20, TRIM5, WDFY3, CTRC, UBE2L6, RERE, TRIM21, SDCBP, SORL1, ERI1, IFI35, SAMHD1, TREML2, FLOT1, OSCAR, KCNE3, GALM, KDM6B, CPD, TYROBP, SIRPB1, GBP4, SQOR, CXCL1, MARCKS, NCF2, UBTD1, H2AC21, UBXN2B, HLX

Column: 41598_2024_66946_MOESM1_ESM.pdf-155-TBC1D8
Genes (46): ARHGAP26, REPS2, S100A11, HK3, SLC22A16, XPO6, SLAMF8, ST6GALNAC2, INSL3, PIK3CB, NPC2, FNDC3B, RNF144B, MEFV, SLC16A3, CADM4, P2RY14, FBXL13, ITPRID2, FHIP2A, H2BC5, GNG10, NADK, CD14, TUT7, TNFRSF10B, FES, APOL1, CDC42EP2, FBXL5, S1PR3, DENND3, SLC43A2, CDA, LACTB, DOK3, CXCL10, LHFPL2, NFKBIA, NUDT16, CEBPB, AGO4, IER3, LILRA2, CYP1B1, EIF4E3

Column: 41598_2024_66946_MOESM1_ESM.pdf-156-SPI1
Genes (48): MSRB2, TRIM22, TNFAIP6, IFI30, MMP25, PGS1, TAP1, TLR6, MAML3, TREM1, BST1, HCK, LATS2, MANSC1, SV2A, USP10, VAMP5, GADD45B, ETV7, RNF149, DRAM1, RNF19B, TRIM25, FRAT2, CSRNP1, BRI3, CDK5RAP2, TLE3, SAMD9L, NCF4, CRISPLD2, ROPN1L, SNX20, PFKFB4, MMRN1, EPSTI1, LYN, SIGLEC5, LRRC25, H3C4, TYMP, TREML4, KCNMB1, KCNE1, IRF1, GPR160, EPB41L3, SP100

Column: 41598_2024_66946_MOESM1_ESM.pdf-157-HRH2
Genes (47): VNN1, NCF1, TNFSF10, SLC31A2, RALB, ADGRE2, BCL3, ALDH1A1, TMEM88, HPSE, CD163, SORT1, SERPING1, SLC6A6, PLAUR, H2BC21, MSL1, IL6R, PLXDC2, AGTRAP, TNFRSF1A, TSC22D3, ZNF467, SVIL, RTP4, TCN2, CLEC4E, NFIL3, RAB24, KIF1B, NTNG2, DSC2, B4GALT5, IRAK3, RP2, H1-6, SLC2A14, IL13RA1, FZD2, CD300A, REM2, DMXL2, CLEC4D, F2RL1, IL1R2, FGL2, SOCS3

Column: 41598_2024_66946_MOESM1_ESM.pdf-158-IDO1
Genes (47): ZDHHC18, C2, IL1RAP, FRAT1, LMNB1, PILRA, H2AC18, SIRPA, SBNO2, MSRB1, GCH1, JUNB, SLC6A12, NLRC4, MXD1, C1RL, TGFA, IRF7, RAB20, IGSF6, ASGR2, GNAQ, RBM47, H2AC20, TRPM6, ECE1, GPR141, RSAD2, MNDA, WARS1, SLC22A15, TIMM10, STK3, PANX2, SCO2, DDX60L, FCAR, TMEM121B, PLXNC1, TIFA, APOBR, DHRS9, SOCS1, TPST1, MEGF9, MYBPC3, SLC26A8

Column: 41598_2024_66946_MOESM1_ESM.pdf-159-ETS2
Genes (49): PDCD1LG2, BRSK1, CR1, ERV3-1, CEBPD, GPR84, H4C8, LTBR, CLEC5A, ABCA1, RFX2, MBOAT7, BEST1, MAPK14, FCGR3B, LIN7A, ACSL1, FBXO6, DUSP3, LILRA5, VNN2, DUSP1, ARL11, LRRK2, H2AC19, CSTA, SOD2, LAP3, CXCR2, IL27, CSF2RB, NIBAN1, ST3GAL4, SERPINA1, BCL6, STX11, PSG9, MCTP2, STX3, ADCY3, ALPK1, GRAMD1B, TNFAIP2, TIMP2, PSTPIP2, BASP1, EGLN1, FCER1G, APOL6

Column: 41598_2024_66946_MOESM1_ESM.pdf-160-IL18RAP
Genes (49): PLSCR1, GBP5, IFIT3, STEAP4, HSPA6, AQP9, TNFSF13B, NOD2, OSM, PROK2, KREMEN1, TLR4, CCR1, LPCAT2, GBP6, TMEM119, SMARCD3, TLR8, CXCR1, CEACAM3, IL18R1, RNF24, TECPR2, TLR5, KCNJ2, ZNF438, P2RY13, ASPRV1, DYSF, CEACAM1, C1QC, FCGR2A, GBP1, ADM, KCNJ15, ADGRG3, LIMK2, LRG1, ANXA3, CSF3R, FOS, IFITM3, ZMYND15, DOCK5, MYOF, TMEM140, FPR1, TMT1B, IFIT2

Column: 41598_2024_66946_MOESM1_ESM.pdf-161-C1QB
Genes (18): CD274, FPR2, HCAR2, ALPL, CASP5, FFAR2, ANKRD22, FOLR3, SIPA1L2, IL1B, TLR2, CACNA1E, NAMPT, HCAR3, GK, FCGR1A, IL1RN, BATF2

Column: 41598_2024_66946_MOESM1_ESM.pdf-162-Gene
Genes (41): CLDND2, CDKN1C, GLDC, GPRC5D, LAG3, CCNB2, TXNDC5, HERC2, TOP2A, CCNA1, MSC, STOML2, ITM2C, TNFRSF13B, AURKB, PARK7, CHST12, BHLHE41, BUB1, CDT1, MCM4, EZR, HESX1, TK1, EIF2B5, NLRP2, GALR2, CD38, PMM1, SDF2L1, KIFC1, MCM2, PCLAF, ZNF573, ORM1, NDUFAF1, CDC20, CXCR3, CDC45, IFNLR1, CD177

Column: 41598_2024_66946_MOESM1_ESM.pdf-163-CHEK1
Genes (46): TBC1D7, CENPA, CCNA2, CKAP2L, MIIP, THOC6, EBI3, TACO1, CDCA5, MCM10, QPRT, POU2AF1, EVL, NT5DC2, EBF1, CEP55, CDCA3, TRIP13, PBK, AURKA, STIMATE, CCDC134, CENPM, CDCA2, TUBB, B9D1, HJURP, KIF4A, SACK1D, PTDSS1, NUBP2, UFSP2, BCAR3, TYMS, HASPIN, ZNF263, UIMC1, NCAPG, CD79A, JSRP1, TPX2, MKI67, RFC3, ERI1, PRC1, BIRC5

Column: 41598_2024_66946_MOESM1_ESM.pdf-164-PHGDH
Genes (46): RRM2, NOP16, MRPL2, ALDH18A1, NTHL1, MCRIP1, CELSR3, TECR, MIB2, BIK, MELK, RPS6KA2, DLGAP5, CD19, CCNF, ABCB9, UBE2J1, MAP4K1, CHAD, PTTG1, CDC25C, DENND5B, HDAC1, LIMS2, CD320, CHAF1B, ZBTB46, MESP1, ZBED2, ADA, HMMR, DPAGT1, EWSR1, CHCHD6, ZNF593, HERC6, ADAM23, TUBB3, KIF20A, OSBPL10, APOD, EBP, POLR2I, HARS1, DYNC2I2, CPNE5

Column: 41598_2024_66946_MOESM1_ESM.pdf-165-PSMB5
Genes (45): WFS1, ANKRD54, GNB1L, STT3A, TEX264, CRIP2, UCK2, GRWD1, PARM1, MOXD1, CCDC24, CKB, BCAT1, MYL6B, TRAM2, NDUFB7, SLC25A4, FXYD6, GPR55, PDCD1, PACSIN1, RAPGEF5, HOXB7, GINS4, STXBP2, WDR70, GNG3, ATRIP, TIMELESS, MED8, FKBP11, KIF3C, SIGLEC1, SCG5, H3C3, SIL1, H4C12, DNAJC3, MCM7, GINS2, BLVRA, SEL1L3, ZBTB32, TNFRSF13C, ZNF296

Column: 41598_2024_66946_MOESM1_ESM.pdf-166-WDR51A
Genes (44): SPSB1, POLR2D, FOXRED1, CRYBB2, PKM, EMP1, SPIB, MRPL12, SCAMP5, CCNE1, SKP2, ST14, DEFB1, PPAN, FUBP1, LGALS1, TTC21A, ACER3, BPNT1, PDCD2L, EEF1D, MANF, ETFB, BYSL, FIBP, LGALS9, MCOLN2, TIMP1, ANKRD55, TEX10, LAMA5, ASPM, RRP7A, TAF15, ZNHIT2, IGFBP2, LAS1L, EZR, REXO4, CDKAL1, NPM3, SSNA1, VCX, TMEM62

Column: 41598_2024_66946_MOESM1_ESM.pdf-167-ZNF121
Genes (45): TBKBP1, MSLN, UCKL1, PRMT7, MRPS9, GAB3, WRAP53, SPDL1, FDX2, POLD1, SFXN5, PIMREG, MMACHC, PAICS, NSDHL, RFC4, ILDR1, BLK, SRR, PREB, SUV39H1, PPP3CC, SFXN1, ATPAF2, C2CD4B, NDUFS8, IMP4, CSTB, MYH10, TUBB4B, REEP1, MYO1D, ZNF260, CHRNB1, MT1F, MEI1, WDR54, BCS1L, UHRF1, BARD1, SPRED1, ALG8, NIT2, AEBP1, PWP1

Column: 41598_2024_66946_MOESM1_ESM.pdf-168-LRRC56
Genes (46): CSRP1, B9D1, PNOC, CHAF1A, RRP9, LMNB2, LSM2, PSMA5, POLR2F, SMIM43, PLK4, HIRIP3, BAG1, DNAAF10, PSMB6, SAMM50, WDR25, MAPK13, SLC25A29, POLA1, ARHGAP44, ICA1, ZFP82, ST7L, ENTPD7, PYM1, TUBG1, GINS3, KRTCAP2, PDIA4, ERCC5, CENPU, ITIH4, ENDOG, DHCR24, COX5A, NAV1, TCF4, CHI3L2, AHI1, TMEM14A, SYF2, ATXN7L1, MIXL1, GSTM4, TROAP

Column: 41598_2024_66946_MOESM1_ESM.pdf-169-LDHA
Genes (45): SFTPD, HIBCH, ICA1L, ARPC5L, DPYS, NKG7, PPP2R5B, MASTL, PMM2, POLA2, NCOA1, ANKRD52, MRPL38, GPR137B, CNIH4, MRPL40, PPP1R14A, CDCA8, MAP2K5, ACTG2, EXOSC4, KIF11, ALG9, PLAC8, CCDC92, PTPN2, EIF2A, CD70, DCTPP1, PPP1R11, CYC1, OIP5, UBE2G1, FRMD3, NUSAP1, MCTP1, DNAI7, EPC1, SETBP1, CST7, PUSL1, ACTN4, FLVCR2, MED21, TIMM44

Column: 41598_2024_66946_MOESM1_ESM.pdf-170-KRT3
Genes (44): SLC25A32, MEGF9, EIF2AK4, IL6R, USP12, HAL, HAUS2, KBTBD7, CCNT2, PNPLA8, TMEM121B, SPTA1, NXT2, PFDN5, NAB1, DPYD, MCOLN1, OSBPL11, MOB1A, SAMSN1, MXD1, ZNF23, ZFAND6, NLK, CYB561, CPD, CCDC125, NAP1L1, SNAP23, ARAP2, WDR26, PPP1R12A, PKN2, F11R, CDKL1, PRPH, KDM3A, ATF1, SMNDC1, ZNF641, ZFYVE16, FURIN, NAA16, TRIML2

Column: 41598_2024_66946_MOESM1_ESM.pdf-171-BIN2
Genes (45): CLTC, DMXL1, UHMK1, KLHDC8B, LACTB, HSPA6, GPX8, DCTN4, TAOK1, ABHD13, USP15, SH3YL1, UBA3, JMJD1C, CYP4F12, CXCL1, PABPC1, EIF1AD, ZNF860, SREK1, IL36G, UBE2B, KCNJ10, TIPRL, GADD45G, DNAJA4, DSC2, APOL1, PLXDC2, CD55, PRDM8, TRIM38, PTAFR, CTSS, RPS28, CTBS, BEST1, FOS, DDX17, IGSF6, CAPZA1, RILP, SLC71A1, BIRC2, SUSD6

Column: 41598_2024_66946_MOESM1_ESM.pdf-172-PPM2C
Genes (45): LUC7L3, MICAL2, HACD4, TSC22D1, EVI5, CCR1, HSPA4, DNTTIP2, CPPED1, ITLN1, HNRNPC, RBM12B, OPTN, RAB2B, POC1B, RP1L1, TAGAP, PLAGL1, ABCA13, DUSP3, RNF13, TBC1D10B, ARID4A, RRM2B, RBM7, CAMK2A, POTEE, NMI, GBP4, SLC45A3, PTPRC, CISD2, MBNL1, PPIB, B3GNT5, HLX, ALDH5A1, RAB6A, GSPT1, KRCC1, ARL17A, EPB41, RNF149, NR1D1, ECHDC1

Column: 41598_2024_66946_MOESM1_ESM.pdf-173-RBM47
Genes (44): GHRL, MBNL2, EIF1B, PLA2G4A, CXCR1, KIR3DS1, GYPA, SLC31A2, RNF130, ZNF223, KEL, YPEL4, DUSP1, ILK, STEAP4, ISCA1, SPATA13, DMXL2, SUMO4, FLI1, GABARAPL2, REM2, CREBBP, TMEM86B, TOPORS, NPTN, YOD1, EAF1, VMP1, BAGE3, CBX3, MAP2K3, ARHGAP25, ANP32A, BPGM, NIBAN1, GCA, ZBTB44, NAA50, RAB11FIP1, IL13RA1, SAP30, CCNDBP1, FCHO2

Column: 41598_2024_66946_MOESM1_ESM.pdf-174-FAM116B
Genes (43): HSD17B11, SF3B1, GATA1, MS4A2, CAT, SLK, MCTS1, PHLDB1, CAVIN2, SEC14L1, PDCD1LG2, APOL6, ST6GALNAC4, SERPING1, TTC32, GRINA, HEPACAM2, MAP1LC3B2, EVI2A, TRIM10, KCTD12, PRRG4, GATA2, RNF10, GIMAP1, IL1B, PROS1, CSNK1A1, TNFRSF10B, VTI1B, ARL4A, KIFC3, PMAIP1, CA2, ZBTB11, UBE2O, FAS, DCAF11, TANK, RNASEH2B, AIM2, GRAMD1B, OR51S1

Column: 41598_2024_66946_MOESM1_ESM.pdf-175-ALPK1
Genes (45): RPS15A, RTF1, MAOA, FCGR2C, GYPC, MKRN1, TLR2, POLB, ADI1, ACTR3, OSBPL8, TXNL1, RPL7, FBXO38, HDAC4, YPEL3, ELOVL5, SLAMF8, MTF2, SSTR2, TSC22D3, KLHL15, KLF1, DHRS9, MYADM, ANKRD9, ARID4B, RAB24, TUT7, TDP2, FHDC1, RNF19A, ACSL1, DAPP1, CPEB4, USP6, PNPLA2, ANXA4, FKBP8, EMB, SBDS, YBX1, SFMBT2, PPBP, PINK1

Column: 41598_2024_66946_MOESM1_ESM.pdf-176-HOXC10
Genes (44): GPRIN3, SESTD1, WSB1, SLC14A1, FAM117A, SPOPL, ASCC2, PSTPIP2, SRRD, KAT2B, GNG10, LGALS2, CIRSR, WNK1, PTGES3, NOD2, SOD2, TIMM10, KLHL2, RRAGD, CSF2RB, FCGR3A, SACM1L, VCF1, ITPRIPL2, BMP2K, TCN1, MYBL1, CREG1, TRIM51, FAM8A1, MYL4, MAP1S, MPP1, KREMEN1, COL10A1, TMT1A, HIF1A, DPM2, OR2W3, PPP2CB, TNFAIP2, FCGR3B, FYB1

Column: 41598_2024_66946_MOESM1_ESM.pdf-177-VPS26
Genes (45): FPR2, IGFBP1, RHD, LRRK2, ZFP36L1, CYRIB, NOL10, SLC25A39, BAGE5, WASHC4, CAMP, CMBL, NFIX, KCNJ15, ZRANB1, CTCFL, GPR65, PAK2, PRDM1, PBX1, IL1RAP, PIK3AP1, LY96, CLEC7A, RPL9, PSG9, WSB2, NCF2, GLRX5, KCNJ2, CEACAM1, HLA-C, YBX3, ASPRV1, GUK1, UBE2H, CASP5, GBP3, FGL2, RIOK3, SRSF11, BCL2L1, TMEM158, HECA, GK

Column: 41598_2024_66946_MOESM1_ESM.pdf-178-HCG27
Genes (42): RAB33B, XK, RBAK, MS4A3, RAD21, GIMAP2, HEMGN, SLC6A8, GPR146, TLCD4, SPAST, CD46, ERGIC2, FECH, HBQ1, CD164, GBP1, CXCL8, CPA3, UBXN6, SELPLG, CYP4F3, PIP4K2A, CD226, CAST, HCAR3, CDC34, GSTA5, SPRYD3, VWCE, HLA-G, RHAG, LHFPL2, SNX10, PHOSPHO1, BOD1L1, CEACAM6, SOCS1, SACK1F, TMCC2, SLC25A37, ODAD4

Column: 41598_2024_66946_MOESM1_ESM.pdf-179-ALDH1A1
Genes (44): HAGH, DMTN, OSBP2, ANKRD22, SPICE1, RBM38, HCAR2, F2RL1, FCER1A, PDZK1IP1, PTMA, CHPT1, DEFA3, BATF2, GMPR, IDO1, HBD, PTGS2, PLEK2, HDC, CD274, P2RY13, MICAL2, TUBB2A, P2RY14, RNF213, FBXO7, MXI1, RPL23, C1GALT1, DEFA4, AHSP, TLR1, TSPAN5, CEACAM8, SIAH2, DCAF12, BNIP3L, LGALS3, CLK1, GBP6, ADIPOR1, DEFA1, APOBEC3A

Column: 41598_2024_66946_MOESM1_ESM.pdf-180-STRADB
Genes (26): GBP5, FCGR1A, DPYSL5, CALHM6, RNF182, TNS1, DEFA1B, MBNL3, TRIM58, EPB42, ALAS2, BLVRB, IFIT1B, SESN3, CLC, TPRA1, SLC4A1, IGF2BP2, SIGLEC14, CA1, HBE1, SNCA, GYPB, KRT1, TMOD1, SELENBP1

Column: 41598_2024_66946_MOESM1_ESM.pdf-181-Gene
Genes (43): HSPH1, SLC39A10, LRRN3, ANO3, PARM1, HPGD, CCDC83, PYHIN1, ADGRG5, CCL23, CACNA2D3, RASGRP1, OLIG1, MBNL2, GPATCH4, KIR2DL1, RRAS2, GMNN, TOGARAM2, TOGARAM1, TCL1A, ZNF683, SPON2, COX11, SH2D1B, HRK, BIK, SPAST, S1PR1, CCL2, PDIA4, SPIN4, CDKN1C, FCRL6, BUB1, QPRT, TSPAN13, CCDC34, HERC2, SF3A3, FCRL3, SPIB, IFNLR1

Column: 41598_2024_66946_MOESM1_ESM.pdf-182-OSBPL10
Genes (45): RPS6KA2, CHURC1, SDF2L1, FRMD8, TMEM130, RANGRF, CCR9, EIF2AK3, CLIC3, PTGDS, E2F5, PLAAT2, PMS1, ABHD15, MEX3C, UBA5, SIDT1, MRPS6, SLC25A29, ZNF708, IRF4, FASLG, FANCF, ECT2, PASK, TRIM32, DNAJC25, ZNF823, XYLT1, STRBP, PTPRCAP, ITGB1BP1, CLDND2, PLB1, TRAM2, ST6GAL1, SP4, TMEM14A, SIGLEC8, UAP1, FAM167A, ISOC1, ADCY9, HSPA4, RAB30

Column: 41598_2024_66946_MOESM1_ESM.pdf-183-SFRS13A
Genes (46): RAB17, EPHA4, LAX1, TSLIG3A, CLCF1, LCLAT1, BEX3, RAB15, EIF2AK1, ZNF649, MRPL1, FLCN, SLC29A1, UST, IL2RB, CRIP1, TOX, TLNRD1, CDCA4, HMMR, BUB3, MYBL1, YOD1, GINS3, PGA5, GRAMD4, LIMA1, CD79B, SVBP, AVEN, NCALD, DCST2, DR1, CCR6, CCRL2, MAK16, CR2, CX3CR1, AHI1, OR7D2, PM20D2, XBP1, RDH10, SACK1D, MAP1A, CELSR3

Column: 41598_2024_66946_MOESM1_ESM.pdf-184-MAP1S
Genes (45): OR2T8, VAMP5, MFSD2B, ITGB5, SYTL4, PA2G4, GADD45G, LY6G6F, CAMK2A, FAM117A, H2AC25, LYL1, TYMP, RANBP10, GDE1, AP2A1, MFHAS1, CTSA, TSC22D3, WNK1, TFDP1, ATG9A, SCO2, NAPA, H3C10, OLAH, CAVIN3, NME4, GCGR, SLC43A1, EMID1, CD151, PDCD1LG2, TPM1, PTPRN, CITED4, PPP2R5B, DAP, ENDOD1, STK11, CATSPER1, GDF2, NDST1, SDSL, GSPT1

Column: 41598_2024_66946_MOESM1_ESM.pdf-185-MSI2
Genes (44): RTF1, RFESD, IGFBP1, RNF123, TSPY3, PHLDB1, SELP, STN1, TRAK2, P2RY13, RHCE, CTDSPL, TMEM63B, H2BC11, ZRANB1, GCAT, AMFR, FRMD3, RGS10, FAH, VSIG4, CTNNAL1, PINK1, CFB, ASCC2, AIF1, SLC25A39, CFH, EMC3, PNPLA2, TFDP2, OR51S1, TSPO2, GM2A, GBP4, TNFAIP2, SORT1, RAD23A, RMND5A, DHRS9, GNA12, KCNJ10, RILP, RRAGD

Column: 41598_2024_66946_MOESM1_ESM.pdf-186-ANK1
Genes (44): ATP5F1E, KIFC3, FHDC1, HDGF, PBX1, TDRD9, SH3BGRL2, GFOD2, FKBP8, LHFPL2, TGM2, HSD3B7, UBE2H, H1-0, MICAL2, NT5M, IGSF6, SLC2A1, UBE2O, GYPC, HAGH, TRIM10, FOXO3, SLC1A5, P2RX1, CDC34, ARHGEF12, SOD2, ADIPOR1, NDUFAF3, DPM2, GPR146, KANK2, ABCA13, GLRX5, GATA1, SLC14A1, MS4A3, TBC1D22B, ERAP2, H2BC26, HACD1, TBCEL, HOXC10

Column: 41598_2024_66946_MOESM1_ESM.pdf-187-CISD2
Genes (44): WNK1, DYRK3, WARS1, SAMD14, TMEM86B, MMRN1, TREML1, BNIP3L, IGF2BP2, UBXN6, FIS1, MYOF, CYP4F3, PROS1, C1QA, H4C8, CA2, CLEC12A, FECH, GBP1, SLC7A5, PTMS, DCAF12, RNF10, VCF1, STRADB, GBP6, MAP2K3, CD36, PIP4K2A, SPICE1, TSPAN5, SRRD, HEPACAM2, TCP11L2, RIOK3, SLC6A12, CHPT1, SLC38A5, BEND7, TPST1, ALDH1A1, CMTM5, PPBP

Column: 41598_2024_66946_MOESM1_ESM.pdf-188-VWF
Genes (45): ECHDC3, CREG1, LGALS3BP, TCN1, SMARCD3, A4GALT, DPCD, BCL2L1, HBD, FBXO7, EPB41, ANKRD22, ANKRD9, KEL, AQP10, RBM38, GFUS, KRT1, TLCD4, MYL9, VWCE, AZU1, SIAH2, HMBS, SESN3, OLR1, C2, NFIX, TMEM158, GBP5, COL17A1, MYOF, CAMP, DMTN, HPS1, CLEC1B, MXI1, TENT5C, MPO, OLFM4, CTSG, MPP1, GSTA5, RHAG, PHOSPHO1

Column: 41598_2024_66946_MOESM1_ESM.pdf-189-CMBL
Genes (41): HEMGN, DEFA1, ITLN1, PLEK2, AHSP, RHD, RAB3IL1, KLF1, CEACAM8, TMOD1, SLC6A8, HLA-DRB5, EPB42, GMPR, TNS1, CEACAM6, LTF, HBE1, C1QB, IFIT1B, DEFA3, BPI, XK, DEFA1B, TRIM58, BATF2, SELENBP1, ELANE, SLC4A1, MAOA, CA1, GYPB, YPEL4, OSBP2, ITGA2B, DEFA4, LCN2, ALAS2, C1QC, TMCC2, MMP8

Column: 41598_2024_66946_MOESM1_ESM.pdf-190-Gene; 41598_2024_66946_MOESM1_ESM.pdf-195-Gene; 41598_2024_66946_MOESM1_ESM.pdf-198-Gene
Genes (10): FRMD3, ANKRD22, GBP4, BATF2, GBP5, GBP1, SOD2, GBP6, GADD45G, PDCD1LG2

Column: 41598_2024_66946_MOESM1_ESM.pdf-191-Gene
Genes (41): HRK, LGALSL, GBP2, GRAMD1B, RNF13, EPB41L3, SMARCD3, VAMP5, KCNJ2, TRAFD1, NDUFAF3, MYOF, FGL2, CXCL9, ETV7, C2, GK, ASAP2, CIMAP1B, SOCS1, TFPI, MYL9, WARS1, C1QA, GADD45B, JAM3, SERPING1, LAP3, APOL6, FCGR1A, TREML1, TNFAIP6, ABLIM3, SPARC, KIFC3, SORT1, CD274, APOL1, SLAMF8, CAVIN2, PROS1

Column: 41598_2024_66946_MOESM1_ESM.pdf-192-BEST1
Genes (28): NDUFB9, TYMP, TSPAN9, RTP4, TMEM140, GPR42, TNFSF10, LRRN3, SCO2, C1QC, RPS28, KLHDC8B, CTSA, CCR1, ZNF185, CXCL10, TIMM10, ACRBP, IL27, ALOX12, SLC6A12, SAMD4A, IL1B, NOD2, MMRN1, FBXO6, CASP5, C1QB

Column: 41598_2024_66946_MOESM1_ESM.pdf-193-Gene
Genes (43): CD274, SORT1, GBP5, GK, PDCD1LG2, ANKRD22, JAM3, MYL9, CXCL9, C1QA, EPB41L3, LAP3, PROS1, VAMP5, GBP2, APOL1, FCGR1A, FGL2, SOD2, ABLIM3, SMARCD3, HRK, ASAP2, LGALSL, GBP4, C2, BATF2, GBP6, KIFC3, MYOF, WARS1, CIMAP1B, CAVIN2, GADD45G, SLAMF8, TFPI, GBP1, SPARC, SERPING1, NDUFAF3, SOCS1, RNF13, TNFAIP6

Column: 41598_2024_66946_MOESM1_ESM.pdf-194-ALOX12
Genes (36): GPR42, SAMD4A, KCNJ2, C1QC, BEST1, NDUFB9, LRRN3, RTP4, FBXO6, IL27, TREML1, TIMM10, TYMP, CASP5, SCO2, TNFSF10, KLHDC8B, GADD45B, CXCL10, TSPAN9, IL1B, TRAFD1, ACRBP, C1QB, ETV7, CTSA, MMRN1, FRMD3, CCR1, TMEM140, RPS28, GRAMD1B, SLC6A12, APOL6, NOD2, ZNF185

Column: 41598_2024_66946_MOESM1_ESM.pdf-196-Unnamed_0
Genes (13): CYP4F3, LHFPL2, TMEM14A, MBNL2, TSC22D3, CELSR3, RRAGD, PARM1, DHRS9, ALDH1A1, TNFAIP2, IGSF6, P2RY13

Column: 41598_2024_66946_MOESM1_ESM.pdf-197-Gene
Genes (23): MBNL2, DHRS9, CYP4F3, TSC22D3, SOD2, TNFAIP2, GBP5, P2RY13, TMEM14A, FRMD3, PARM1, ANKRD22, BATF2, CELSR3, LHFPL2, PDCD1LG2, GBP1, ALDH1A1, IGSF6, GBP4, GADD45G, RRAGD, GBP6

Column: 41598_2024_66946_MOESM1_ESM.pdf-199-Gene
Genes (38): SERPING1, CIMAP1B, HRK, EPB41L3, ASAP2, CAVIN2, VAMP5, GBP2, TNFAIP6, RNF13, APOL6, LAP3, FCGR1A, MYL9, SOCS1, GRAMD1B, FGL2, ABLIM3, SORT1, MYOF, GADD45B, PROS1, CXCL9, JAM3, KIFC3, TRAFD1, APOL1, SLAMF8, C2, SMARCD3, NDUFAF3, C1QA, GK, ETV7, KCNJ2, WARS1, SPARC, CD274

Column: 41598_2024_66946_MOESM1_ESM.pdf-200-Gene
Genes (42): APOL1, TNFAIP6, ABLIM3, GBP1, PDCD1LG2, FGL2, GK, FCGR1A, C1QA, KIFC3, GBP6, SOD2, LGALSL, GBP4, BATF2, PROS1, VAMP5, NDUFAF3, RNF13, EPB41L3, MYL9, CIMAP1B, LAP3, SLAMF8, GADD45G, GBP2, SOCS1, ANKRD22, SPARC, CXCL9, WARS1, HRK, CD274, SMARCD3, SERPING1, ASAP2, SORT1, CAVIN2, JAM3, GBP5, C2, MYOF

Column: 41598_2024_66946_MOESM1_ESM.pdf-201-Gene
Genes (9): FRMD3, GBP4, BATF2, GBP1, PDCD1LG2, ANKRD22, GBP5, SOD2, GBP6

Column: 41598_2024_66946_MOESM1_ESM.pdf-202-Gene
Genes (10): RRAGD, ALDH1A1, LHFPL2, PARM1, IGSF6, TNFAIP2, TMEM14A, DHRS9, P2RY13, CELSR3

Column: 41598_2024_66946_MOESM1_ESM.pdf-203-Gene
Genes (15): LHFPL2, FRMD3, CELSR3, P2RY13, ALDH1A1, PDCD1LG2, BATF2, TMEM14A, DHRS9, GBP5, RRAGD, GBP6, ANKRD22, GBP4, GBP1
